Paper: PMC9217101
Gene lists read by software from the paper's tables and supplementary files (Rummagene). Names were converted to human gene symbols, whatever the organism studied; row order is not kept.

Column: fmolb-09-875418.nxml--Genes
Caption: including KCNQ1, TFPI, KMT2C, PGP, ARID5B, LAMB1, TBL1XR1, CDKN2D, KMT2E, FCGRT, PIKFYVE, and DHX36 (**Table 4**)  Twelve indicator genes and the corresponding interacted drugsKCNQ1TFPIKMT2CPGPARID5BLAMB1TBL1XR1CDKN2DKMT2EFCGRTPIKFYVEDHX36
Genes (12): ARID5B, CDKN2D, DHX36, FCGRT, KCNQ1, KMT2C, KMT2E, LAMB1, PGP, PIKFYVE, TBL1XR1, TFPI
